Source: Rummagene, which extracts columns of genes from supplementary tables. Genes are given as human symbols even where the study used another organism, and not in the table's order.

Genes (15): ACTN4, APOL1, CD2AP, COQ6, GPC5, LAMB2, LMX1B, MYH9, MYO1E, NPHS1, NPHS2, PLCE1, SYNPO, TRPC6, WT1
Column: v1.xml-Table_2-Gene

Paper: PMC3600372
